Paper: PMC9882262
Source: Rummagene, which extracts columns of genes from supplementary tables. Genes are given as human symbols even where the study used another organism, and not in the table's order.

Column: media-1.xlsx-restriction_cut_guides-gene
Caption: loss of a small number of guides that contain these cut sites (~1%, see **Supplementary Table 1**)  Supplemental Table 1. Restriction enzyme susceptible guides during dual library construction
Genes (1086): CITED4 SLC22A8 MAST2 SEC61B NUDCD2 TBC1D4 EPS8L1 RNF167 ZNF491 CCDC39 PGLYRP4 CCDC169-SOHLH2 IL9 SIGLECL1 PHACTR2 EIF4E TMPPE FLNB ARHGAP39 KIF26B TRH TMEM270 PAXX CORO1A SIGLEC9 HECTD2 CCDC87 COX10 LRRC59 KYNU ATOSA CXCL9 NUP43 EMILIN2 H4C3 BOLA3 ARRB2 IPO7 GNPAT ATP8B1 ITLN2 IL1RAP RTN1 PDCL BMAL1 DNAJC17 GLB1 PITPNC1 DYRK2 PITX1 KLK9 RPS15A KXD1 TMEM63B STKLD1 SIL1 PROB1 EMC9 WDR26 HIGD1C PLPP1 RPL13A OR4C11 NEK8 C17orf67 MAFG MKRN3 PRPF18 MYADML2 KIT SCARA3 RAB11FIP4 SLC30A3 VPS39 SYCE3 ANKDD1B BCAR3 TSPAN18 OR4S1 SYNC IL36B MLEC RAI14 BAZ2A ARAP2 RUNX3 PSORS1C2 WDR11 SALL4 CRB2 OR2AG1 SEMA4G MST1R CHCHD7 PSMB1 CFAP251 METTL2B ZSCAN18 ITLN1 WDHD1 KRTAP13-4 PLEKHB1 ENTPD4 MYEF2 OR2G3 GALNTL6 OR1S1 HEATR5A ARB2A GPR3 MFAP4 CNDP1 SIRAL2 ENTPD5 LRRC72 STAT1 CST2 STAG1 LHX5 PTPRS TXNDC8 KCNH5 LYG2 REV1 CORIN PSMC3IP GRIK5 TMEM200C PFAS FATE1 CYP8B1 GEMIN6 QTRT1 ZNF730 TK2 NETO2 NKX2-4 SUPT20H CLEC2L KRT39 LLGL2 KLHL33 CFD FGFR4 CYB5R1 PIK3CA OSBPL10 PRPS1L1 LYSMD1 OPTC VEGFC SIRAL1 SEPTIN4 SLC23A3 CRELD1 CDC6 TPRX1 MAP3K13 B4GALT5 PLXNA4 SLC2A4RG MATN1 UBA7 ZFYVE19 BLM TRIM69 SESN3 MYL9 SULT1A4 DCBLD1 TIMM22 CT45A1 PGBD2 FKRP MAP3K12 ZFP62 MTIF2 FGL1 TEX26 ING5 UBQLN3 ERBIN IGSF23 EGR1 TAPT1 VRK3 TOMM22 MAGEA8 WNT6 NID1 ADORA2A CERS6 STN1 PPP1R1C ZNF638 NLRC5 OR2G2 FEZ2 RNLS CMTM6 ZNF774 SCARF1 CYFIP1 ADSL KLK6 SULT1A2 BRK1 DMXL1 ATP5PD SRSF6 JAK1 ODAD3 MKKS HRH2 CAP2 R3HCC1L GTF3A ACSBG1 ZNF711 YBX2 TDP1 BAHCC1 NEO1 NBPF1 MRPL34 GNA15 VPS4A CALCB METTL25B ZYG11A STIMATE-MUSTN1 TMEM125 CYP27C1 GPR176 LIMA1 PURG ALDH18A1 DIABLO STXBP5 SEMA4D CHODL KCNU1 NKX3-2 HECTD4 RUSF1 DLG5 GPR84 HSP90B1 PDSS1 ZNF598 MBD3 KIF3C ZNF561 MRAS TIMM9 TRIM47 ABR CALML5 IPO13 BCKDHA ANO5 APOA4 MYO5A CPLANE1 ALG10 C9orf40 EPN2 INSRR SLC9A6 RPE65 NUP210 FOXN3 FAM78A YJU2B MYBBP1A HIP1 MRPS27 ZNF100 JHY KRABD1 ART5 CELSR2 GFPT1 SLC22A9 MICOS13 MICALL1 CCDC169 VWA5A AK1 HK2 AFG2B AGO4 AKR1A1 TCF19 ARHGEF10L ST20-MTHFS TCF7 MKLN1 CYP4F22 AMIGO3 THBS3 VPS11 CMKLR1 KLK7 PLEKHA1 STOML2 DOK4 PPP1R10 SMARCAL1 GPR142 GTF2IRD1 HDGFL2 ISG20L2 PLEKHA3 IGSF3 NCOR2 B3GALT4 BARX1 DRC12 LOC391322 LGALS1 LAMB1 PCDHA12 PIAS2 XKR9 MOB3A REPS1 CHD6 RANGAP1 STC2 UQCRQ PLAAT1 PHOX2B SCAMP3 OR1G1 ZNF232 C6orf58 PLP1 SCAI DNAJB1 BCL2L1 STAG2 ATP6V1G3 SEMA3E MOGAT1 GPR135 TBXA2R RPL7 MPRIP POLR2C FSCB CLDN16 UNC79 PLCB2 KCNE1 ANKS4B KIFC1 NF1 ZNF385A DNTT STK38L NINJ1 TPRA1 CYRIB RORB TICAM1 CCNE1 DHX30 CLCN4 ADSS2 DOT1L LRRC71 NECAB1 PTPRD TACC3 NHSL3 ATP5PF POLR2E FGF9 SLC39A12 METTL5 AP2M1 SNRK RIMOC1 NLRP13 ATXN1 CGREF1 B3GAT2 LACTB2 SH2D6 DDX28 ZBTB34 CEP83 METAP2 SCARB1 PRLR RELCH TBX2 RRAS RPS5 ACD HILPDA NPDC1 DOCK5 PHETA1 ALDOA CHPT1 ACTR1A SNU13 SLC12A5 ERVW-1 DCAKD ADAMTS19 TUBB4B RNF40 PFKFB1 C4A C14orf119 FGF3 OR5M10 SALL1 SEC62 DNASE1 NAPB CDK16 GNAL TSC22D1 HMGXB4 FLT3 METTL21A ZNF888 FIGLA APC2 ZNF776 EPHB3 SPINT3 ACKR2 FAU ZNF121 CPD TRIM63 CMIP NWD2 CDK5RAP1 CHTOP DIAPH2 ZNF511 ARPC3 RBM39 PNP DSEL EMILIN1 FAM47B GLP2R IFT43 APOL6 PRSS8 OR2L2 LRRN4CL OR7D2 KRT77 OGN PI4KB MTFMT TICAM2 PPP1R26 SEMA6C THAP11 GIPC3 SERINC5 CSF3R EMCN NADSYN1 NAA38 TRIB1 SSC5D RPS6KA1 TDRD12 HIVEP1 VMP1 NTM C7orf33 APOBEC1 PRICKLE2 SLC26A2 KDM5B KLHDC8B GGA2 UNC13B CYSLTR2 LPGAT1 TMEM91 FABP2 CEP70 CHD9 SHKBP1 OR6S1 FBXL8 CPSF4 NECTIN2 TNFRSF19 IL3RA PRKD1 FZR1 KCTD18 GRPR PYDC2 EPB41L4A ZFYVE9 TRPM8 EFEMP1 HECA SFI1 IGF1R UBE2Z CAV3 IL17C OR6B2 SHISA6 SUPV3L1 CSAG1 TSC22D3 ADCY9 RNF157 EPB41L3 CSAD ABCB9 CA11 ARID4B MIB2 ZFP36L2 CRELD2 OR52H1 TSPAN5 SULT4A1 KLF11 GRHPR XPO6 ABCA10 MED1 POLR2J2 SCARB2 ARAP3 EPCIP PRR14 FGFR2 OR6K6 DNASE1L3 HPS3 GLRX2 RBM26 CD96 SERGEF ENDOG TRIM49 BTBD17 EMC6 IL3 MRPL57 MIB1 CFAP57 CLDN2 AGTPBP1 ORAI1 FGD4 SINHCAF TOM1L1 PLPP6 MAP1LC3B2 PKDCC SEC24D BNC1 SHD HOXB6 C9orf153 CCDC93 NOXA1 CDC42EP3 HDDC3 FAM174B PLLP TRPT1 SALL3 C8orf58 QSER1 HOXA11 MT1E TJP1 SLC50A1 ABHD14B MTRR HIVEP3 HMHB1 KCNG3 STPG2 HNRNPU YWHAQ TTC28 MAEL HIC1 USO1 LIPE PPFIBP1 DYRK4 SSH1 GABRA4 MAMSTR PRRC2B SREBF2 MAP1B SYT1 ASB13 SLC2A3 FOXJ3 RRP9 NAPRT SLC35E1 POLR2M DBNL IGDCC3 GSTM4 MORN5 EXOC6 KIAA1958 ZNF688 WNT2B RAI1 POT1 VAX1 GPR119 OR1F1 MINAR1 CXCR3 CAAP1 TRAM1L1 DNASE1L2 INPPL1 FAM135B PGM5 DNAAF4 TEX101 FECH ACAP3 TAAR6 RRAGD MISO1 STBD1 FZD2 C1QC SLC35D4 CCNL2 RSBN1 ZBED8 CDC7 ZNF583 ASIC1 PSMD8 CFAP410 SYT12 REDIC1 SNX30 TCIRG1 CGA ADCY3 EFHC2 SLC66A3 TRAF6 WDR73 DRC4 PRR32 JTB ESYT1 SARNP SMARCD3 BBS12 EGFL8 WDR35 NFIB CADPS2 CORO1B EME1 MRPL35 TMEM86A MARVELD2 DHRS11 SERPINC1 KBTBD3 FAM169A SACK1G MON1B TMEM239 EFCAB13 TLE5 LHX9 ATE1 NUP88 TRABD2B OSTC COCH KRT72 NLGN3 MYO1C TCL1B CDIP1 USP25 TMEM218 KRTAP5-1 MCM4 CCDC190 CSRP2 RHO LCE2D TUBGCP3 RNF19A PPP1R3D TLCD1 SDF4 RSRP1 H4C16 CNIH1 GET1 ARHGAP23 CALHM3 CDK5R2 INPP4B MZT2A PKIB TXLNG PHACTR4 DRD2 OR52D1 AKIRIN2 HMGB4 TEK BCL2L11 CDKN2B MKRN2 RAD54B SLC39A7 MBP SH2D2A CGB8 EXOC2 GMPPB ZNF613 ZNF473 RIMS4 S100A2 STIMATE TRIM49D1 POLR3H CLASP2 SLC19A3 COPB1 OR10G3 CHORDC1 NBL1 C14orf39 TFAP2E PPFIBP2 TRMT9B STAM2 CENPB DSC2 VCL PTPRQ FPGS MIXL1 BTN1A1 CRAT SLC12A8 SNTG1 C4B_2 ATP6V0E1 ASIC3 DTX1 GRID2IP PMS1 POLR1G ZNF217 RAET1E PDE4C TMEM208 ADAM18 STX3 CA5B PRXL2C SUSD3 CDO1 CCND1 SACM1L MT1B KLHDC8A PNPLA3 SLAMF1 BCL3 PCDHGB7 SUMO3 SGO2 LPAR6 ZNF785 ZBTB26 SCRT1 BCL2L2 SUGP1 IKZF4 RSPH1 CDK10 ALKBH8 RUSC1 HOOK2 NASP CSTF2T CD80 CCP110 EPB41L1 HGF HES4 TPP1 DEDD EN2 BAZ1B ASZ1 DDX54 KRTAP4-1 RNF103 NOC4L TRMT112 UBE2L3 JRK ABCC8 ZNF552 KRT79 MCPH1 POLR1B P2RX7 RSPO4 SAXO5 RAB5C OSGIN1 CADM1 EPGN MIER2 PANX2 GLYAT LZTR1 KCNK10 ZC3H14 SDK1 UBN2 NCKAP5L SMIM18 GOT1 ARHGDIA ASTN1 ASCL1 TUBB1 POR NDST1 CEP44 SLC26A8 PLA2G4A NIP7 MYLK GRM8 RTBDN IL36R PCDHB3 NOBOX ACSF2 UBA52 ZNF717 TMEM44 PPT2 PHF21A GGA1 SPRR2E KLHL30 ZNF514 HOOK3 ALG6 GJD2 KIAA0930 EIF3C SLC30A10 SRF QRSL1 PHLPP1 PWP2 GSDME GABPA SLC25A38 MMAA EEPD1 ETFBKMT CRYAB AEN PIDD1 FAM9B ABTB3 NDRG2 CHST8 SEMA5A TTC7B BCL2L2-PABPN1 PARP4 ALG10B PPP1R13L TNIP2 EFCAB5 TRIM49C IFT22 STAT3 HYI KLHDC7B PTPN3 TACO1 NOA1 TMEM150B PCDHB8 RTL1 GLIS3 SP7 UBXN2A GJD3 PDIA6 BAX ADAT3 ATP6V0E2 MAP7D2 ILK EIF2B2 C2orf72 SLC30A4 ADAM29 CHRNB3 METTL22 MAPKAPK3 SERPINI1 TOX3 ATG9B CFAP92 TP53RK PIAS1 TMEM163 SEC22B BSN GABPB1 ACY3 THEMIS TMEM186 CPA5 KIRREL1 HPDL MEF2A CTSZ COX14 PTF1A GBP4 PCBP4 CAV2 CXCL5 DUOXA2 PCLO MEOX1 WNK1 APPBP2 STK35 MAP3K2 PRRX1 COPS6 TRIM74 KDM3B ME1 MIDN NLRX1 ANKRD33 MAX SHCBP1L SLN BANP CCDC186 RBKS SMIM15 C1RL SMAD3 SPAG1 TRIM36 SS18L2 GAL3ST3 CHIC1 WNT10B DSG1 GUF1 FAM156B POLR3C EHMT2 FAM241A C10orf95 MYO1F NTN5 RARS2 LMX1A MIDEAS RNF126 NIT2 JAGN1 ARHGAP40 MYBPHL HS2ST1 DNAI4 SHC2 SPAG8 RNGTT ARHGAP4 PURA PHOX2A CTDSP1 ZNF843 AURKC C6orf89 FKBP7 CHKA VEGFA STRN STRN4 PCDH20 EZH2 UBALD1 TTI2 SMR3A DPH3 NUTF2 MYPN XAGE1B ABCF2 NCAM1 SOS1 CYB561 CCN4 GALT BPNT2 C4B RABEP1 PLEKHH2 IL11RA SGCZ USP44 WDR83 SMIM22 PROSER3 DDX41 XRCC4 PCDH1 GPR52 SH2B2 SLC12A9 ARID1B ZNF821 IDS ZNF630 RFX6 ZNF684 EIF5B SBK1 DNAJC21 MAB21L1 EIF5 NOL4L XKRX TMEM190 RAC3 SCAMP4 IL17RB U2AF2 LRRC63 VSNL1 KRTAP13-3 LRFN1 TOP3B S100A5 ZIC4 PCDHA11 HTR2A LRRC10 ZBTB14
